Source: Rummagene, which extracts columns of genes from supplementary tables. Genes are given as human symbols even where the study used another organism, and not in the table's order.

Genes (7): DAB2, FOXF1, SPARCL1, STAT4, NR5A2, EFCAB11, SLC39A6
Column: oncotarget-08-28805.nxml--Gene_s
Caption: SNP, and the results of the Hardy-Weinberg equilibrium (HWE) test, are shown in Table **2**  Association analysis of SNP allele frequencies in cancer patients and controlsCase2NR5A2MIPEPP2LOC284998STAT4SALL4P5 - RPL24P7LOC105374300SPARCL1DAB2C14orf143FOXF1SLC39A6

Paper: PMC5438693
